Paper: PMC8439065
Source: Rummagene, which extracts columns of genes from supplementary tables. Genes are given as human symbols even where the study used another organism, and not in the table's order.

Column: 13046_2021_2066_MOESM1_ESM.docx-2-Gene_ENSEMBL; 13046_2021_2066_MOESM1_ESM.docx-2-Gene_SYMBOL
Caption: coefficient between S1P and GCC185 (~ 0.76) and then S2P and GCC185 (~ 0.72) (**Fig. S1A-C**)  Additional file 1: Fig. S1. (A, B). IF staining of RWPE-1 cells to detect colocalization of (A) S1P (green) and (B) S2P (green) with different trans-Golgi markers: GCC185 (red), GCC88 (red), TMF (red), and Golgin-245 (red). All images were acquired with the same imaging parameters, nucleus – blue, DAPI; bars, 10 μm. White boxes indicate the cell enlarged and shown at the right. (C) Quantification of the Pearson coefficient of colocalization for the cells presented in A and B (N = 90 cells from three repeats; **P < 0.001, *P < 0.01, t test). (D) GCC185, GCC88, TMF, and Golgin-245 W-B of the protein complexes from S1P and S2P IP samples prepared from RWPE-1 cells. Fig. S2. (A) Morphological staining of the Golgi by giantin in control and Tg-treated RWPE-1 and LNCaP cells, and non-treated PC-3 cells; bars, 10 μM. (B) Quantification of percent of cells with disorganized Golgi from A (N = 90 cells from three repeats; **P < 0.001, t test). (C) GRP78 W-B of RWPE-1, LNCaP (non-treated and Tg-treated), and PC-3 cell lysates; β-actin as a loading control. (D, E) S1P and S2P W-B of the ER (D) and Golgi (E) fractions isolated from LNCaP cells: control and Tg-treated. HSP70 and GM130 were used as a loading control for the ER and Golgi, respectively. Fig. S3. (A) S1P and S2P antibody was validated in the lung cancer tissue samples according to manifucture’s (Abcam) recommendation. (B, D) Immunohistochemical staining of S1P (B) and S2P (D) on the tissue samples from BPH and PCa patients. At least five representative areas were selected from the tumor area and normal tissue adjacent to tumor (NAT). Red boxes indicate the area enlarged and shown below. (C, E) Quantification of the expression of S1P (C) and S2P (E), presented as a ratio of the total intensity to the area (mm2). The details are described in the Methods section. Data are presented as medians (min – max); **P < 0.001, *P < 0.01, Mann-Whitney test. The number of patients counted for S1P: NAT – 10, BPH – 8, and PCa – 6; for S2P: NAT – 8, BPH – 11, and PCa – 7. Fig. S4. (A) Processing of PLA images using ImageJ software. Fig. S5. (A-F) Immunostaining of ATF6 (green) and AR (red) in the tissue: (A) normal prostate (B) Normal prostate tissue Adjacent Tumor (NAT), (C) BPH, (D) BPH with Low Grade Prostatic Intraepithelial Neoplasia (BPH LG PIN), (E) BPH with High Grade Prostatic Intraepithelial Neoplasia (BPH HG PIN), and (F) PCa. All images were acquired with the same imaging parameters, nucleus – blue, DAPI; bars 10 μm. Using ImageJ, each nucleus was outlined using the DAPI channel. Fig. S6. (A, B) Immunostaining of ATF6 (green) and AR (red) in LNCaP (A) and 22Rv1 (B) cells. All images were acquired with the same imaging parameters, nucleus – blue, DAPI; bars, 10 μm. Fig. S7. (A) AR W-B of the nuclear fraction from 22Rv1 cells: control, treated with ETOH, and ATF6 siRNA followed by EtOH. (B) HDAC6-P and HSP90-Ac [...]
Genes (35): PAH CARNS1 CES2 GATM ACE2 CPB1 CTSA CMA1 CS ASRGL1 PREP GADL1 AGXT TAT PIGL REN CPA2 MEP1A OAT ENPEP OTC ACLY GLUL ACE ABAT ASNS CPB2 NLN ODC1 MEP1B CPS1 IL4I1 PRCP LNPEP FTH1
